Paper: PMC8317543
Source: Rummagene, which extracts columns of genes from supplementary tables. Genes are given as human symbols even where the study used another organism, and not in the table's order.

Column: 2238-0019-trends-43-02-0151.nxml--Variable
Caption: 0.141, p = 0.032 and fatigability (HA4) (r = 0.14, p = 0.033) ( **Table 4**)  Associations between TCI and total bilirubin levelsC totalC1C2C3C4C5ST totalST1ST2ST3
Genes (7): KRAS, KRT31, KRT34, LZTR1, OCA2, PTPN11, SOS1

Column: 2238-0019-trends-43-02-0151.nxml--Variable_2
Caption: 0.141, p = 0.032 and fatigability (HA4) (r = 0.14, p = 0.033) ( **Table 4**)  Associations between TCI and total bilirubin levelsC totalC1C2C3C4C5ST totalST1ST2ST3
Genes (6): C2, C3, C4A, C5, MMP11, SDCBP
